Paper: PMC10813838
Gene lists read by software from the paper's tables and supplementary files (Rummagene). Names were converted to human gene symbols, whatever the organism studied; row order is not kept.

Column: diseases-12-00009.nxml-Table_1-Gene
Genes (17): AKAP13, APOB, ATG9B, BICRA, DGAT1, DNAH1, GHDC, GRIPAP1, KLK5, NAV1, PLXNB3, PROSER3, SAXO6, SPATA31E1, SPTBN5, UBR4, ZNF579
